Gene lists read by software from the paper's tables and supplementary files (Rummagene). Names were converted to human gene symbols, whatever the organism studied; row order is not kept.

Genes (11): CDK14 DUSP6 FGF12 GNG11 HDAC2 HMGA2 IL7 MMP16 MYC NR4A2 NSD2
Column: srep32952-s5.xls-Hoja1-Gene
Caption: Supplementary Table 5

Genes (302): AADACL2 ACTBL2 ACVR1C ACVR2A ADAMTS19 ADGRB3 ADGRL2 ADGRL4 ADTRP AMIGO2 ANK2 ANK3 ANO6 ARB2A ARFGEF1 ARHGAP24 ARID1B ARMC1 ARMC2 ASPH ASXL3 ATP2B1 ATP6V0D2 ATR ATXN1 BACH2 BCLAF1 BICD1 BTBD9 CALCR CARMIL1 CAVIN2 CCDC59 CCN2 CCNL1 CDK19 CDK6 CDKAL1 CEBPD CEP112 CEP128 CEP290 CEP85L CETN3 CHSY3 CLRN1 CNTN1 COL28A1 COL3A1 COX6C COX7A2 COX7C CPM CROT CXXC4 DBF4 DENND1A DMRTA1 DNAH5 DOP1A DPY19L2 DPYD DST DUSP16 E2F7 EBAG9 EDIL3 EFCAB13 EFNA5 ELL2 EML5 ENPP3 EPHA7 EPM2A EPS8 ERBB4 ERCC8 ETFBKMT EXOC6B EXT1 FAM174A FAM241A FAM3C FBXL4 FER FHL5 FILIP1L FMN1 FOXP2 FTMT FUCA2 FUT8 FYN FZD6 GALNT13 GK2 GMDS GNAQ GPHN GPR176 GPR88 GRIA4 GRID2 GSDMC GXYLT1 H1-1 H2BC11 HAS2 HEY1 HEY2 HNMT HPGDS IFT57 IKZF2 IPMK IRAG2 JPH1 KCND2 KCNQ5 KCNV1 KIF13A KIF21A KITLG KLRD1 KPNA4 LAMA4 LEMD3 LGR5 LMBRD1 LPIN2 LRP1B LRP6 LRRC1 LRRCC1 LY75-CD302 LYRM4 MAGI2 MAML2 MANEA MANSC4 MAP4K3 MCHR2 MCM9 MED30 MEF2C MME MMP16 MMUT MTCL3 MTERF1 MTRF1L MUSK MYL12A NAP1L1 NCOA1 NCOA2 NDST3 NEB NOL4 NSMAF OGFRL1 OTOGL PAG1 PAM PARP8 PCLO PDE3A PDE4DIP PDSS2 PERP PHIP PKP4 PLAGL1 PLCB4 PLCH1 PLD1 PLSCR2 PMFBP1 POPDC1 PPARGC1A PPM1E PPP1R1C PPP3CA PPP4R1 PPP4R4 PRELID2 PREPL PRKD3 PTPN4 PTPRZ1 PUS7L RAB2A RAB32 RAD52 RANBP17 RASSF8 RBKS RBM12B RBMS1 RBMS3 RBPJ REPS1 RFX7 RGMB RGS17 RIPK2 RND3 RNGTT RNLS RP1 RPL7 RPS12 RPS6KA5 RRS1 RSBN1L RUNX1 SCN1A SDHAF4 SERAC1 SERINC1 SERPINI2 SGIP1 SGK3 SGMS1 SH3TC2 SHISAL2B SHOX2 SI SIPA1L1 SKAP1 SLC10A5 SLC26A7 SLC35B3 SLC38A1 SLC7A14 SLC8A1 SLC9A9 SLCO1B3 SMG8 SNX3 SPATA16 SRI ST8SIA1 STAG1 STK3 STK38L STRAP STX17 SUPT3H SYCP2L SYNE1 TAB2 TANC1 TANC2 TAS2R7 TBPL1 TET2 TFDP2 TFEC TGFB3 TGFBR2 TMC1 TMEM123 TMEM167A TMEM17 TMEM64 TNFSF18 TPH2 TPRG1 TRAM1L1 TRERF1 TRPS1 TSC22D2 TTK TTLL7 TXK UBE2E3 UGT8 UNC5C USP15 UST VEPH1 VRK2 WASHC5 WBP11 WDSUB1 WWTR1 ZBED2 ZBTB10 ZBTB20 ZBTB24 ZCCHC9 ZCRB1 ZFAND3 ZFPM2 ZFYVE26 ZNF184 ZNF235 ZNF280D ZNF790 ZNHIT6 ZRANB3
Column: srep32952-s4.xls-TableS4-Genes_on_island_overlapping_-_5Kb_from_TSS
Caption: Supplementary Table 4

Genes (208): AADAC ABCB4 ABCD2 ACOT12 ACVR1 ADAM22 ADGB ADHFE1 ADRB2 AFG1L AK9 AKAP9 AMD1 AP1AR ARFGEF3 ARID2 ARL14 ARL5A BABAM2 BANK1 BAZ2B BBS10 BCKDHB BHLHE41 BMAL2 CAMK2D CAMKMT CCN6 CDC27 CDC50A CDK1 CENPQ CENPW CHD7 CISD1 CMSS1 COL19A1 COL5A2 COMMD2 CPSF6 CREBL2 CTHRC1 DERA DGLUCY DIPK2A DUSP6 E2F5 EHBP1 EIF2AK4 EPB41L5 EPYC ERC1 ERP44 ETFRF1 ETNK1 EYA4 FABP5 FAM184A FANCL FARS2 FBXO30 FGD4 FUT9 GDAP1 GDPD1 GIN1 GK5 GNAI1 GNGT1 GPR63 GTF2H5 H2AC11 H2BC13 H3-5 H3C1 HECA HHLA2 HMGN3 HOXB1 IFT43 INSL5 IRAK4 ITGA4 JRKL KCNJ3 KHDC1 KIAA1586 KLRK1 KYNU LIPJ LPAR1 MAK MANSC1 MAP7 MAPK10 MED12L MISO1 MLIP MMP7 MNS1 MON2 MOXD1 MRPS28 MSRB3 MTFR1 MYCT1 MYL12B MYOM1 NAV3 NCOA7 NDST4 NDUFAF2 NECAB1 NHLRC1 NLGN1 NSMCE2 OPRM1 OR10D3 OR2A4 ORC4 OSGIN2 OSR2 OXR1 PALS1 PCED1B PDE1A PDLIM5 PHACTR2 PKIB PLCXD2 PLK2 PLN PLS1 PLSCR1 POPDC3 PPHLN1 PRKACB PTHLH PTPRQ PTX3 QPCT R3HDM1 RAB31 RAD51B RDH10 RFPL4B RGS22 RPA3 RPL22L1 RSRC1 RUNX2 RXYLT1 SAMD9 SCN9A SEC22B SEMA3E SERP1 SERPINA10 SESN1 SF3B5 SH3RF2 SIM1 SLC2A12 SLC35G2 SLC38A2 SLC7A13 SLCO1B1 SLCO1C1 SLITRK3 SMAP1 SMCO3 SOBP SPAG16 SPOPL SREK1IP1 SRFBP1 ST8SIA4 STEAP4 SYBU TANK TAS2R8 TCF12 TEC THSD7A TMEFF2 TMEM170B TMEM178A TMEM212 TMEM60 TMEM67 TMTC2 TMTC3 TNFRSF11B TNFSF4 TOX TP63 TRHDE TTC8 UBE3D UBR2 VCAM1 WDR49 XRCC4 YAF2 ZFAND1 ZFAND5 ZNF233 ZNF345
Column: srep32952-s4.xls-TableS4-Unnamed_9
Caption: Supplementary Table 4

Genes (127): ABCB1 ABLIM3 ABRA ARHGAP15 ARSJ ART4 ASCC3 BCHE BMPR1B CA13 CACNB4 CCDC91 CD36 CEP57L1 CHMP4C COLEC10 CTAGE9 CWC27 EIF2A EIF5A2 FABP7 FBXO43 FIG4 FNDC3B GCM2 GLCCI1 GLYATL3 GPR171 GPR19 GTF3C6 H2BC12 H3C10 H4C1 HIVEP1 HMGA2 HOXB2 INVS KCNC2 KERA KLRC4 KRAS LCA5 LIPF MAN1A1 MAP3K5 MARCHF7 MARCKS MBD5 MCMDC2 MIER1 MLF1 MMP20 MYBL1 MYF6 MYH15 MYL4 NAALADL2 NBN NCK1 NDUFAF4 NR4A2 NXPH2 OR2K2 OSBPL8 P3H2 PBOV1 PDCD10 PDE7A PDP1 PHLDB2 PHTF2 PI15 PIP4P2 PLOD2 PMP2 PPIP5K2 PPM1L PREP PRICKLE1 PSMD14 RNF13 RSPO3 SCAF11 SCN7A SEMA3A SENP6 SERPINA6 SGK1 SLAIN2 SLC15A5 SLC25A32 SLC2A13 SLC33A1 SLC6A15 SLCO1A2 SOX5 SRGAP1 SSBP2 SSPN STAU2 STX11 STX7 STXBP5 SUCNR1 SYT1 TAS2R9 TFPI2 TGIF1 TINAG TPD52 TPMT TRPC1 TUBE1 TULP4 TWF1 TXLNB TXNDC2 UFL1 VIP VPS13B WWP1 YPEL2 ZFP36L1 ZNF112 ZNF804B ZNF829 ZSWIM6
Column: srep32952-s4.xls-TableS4-Unnamed_10
Caption: Supplementary Table 4

Genes (85): ABHD10 ADAMTS6 ALDH8A1 ATG10 B3GALNT1 BCAT1 CA1 CAPS2 CDH17 CDKN1B CITED2 CLDN1 CRISPLD1 DCAF13 DECR1 DHX40 EDN1 ELOVL2 ENPP1 FABP9 GMPS GNAT3 GNG11 GPD2 GRIK2 H2AC14 H4C2 H4C9 HCRTR2 HDAC2 HEBP2 HTR1B IAPP ITGB3 ITPR2 KDM1B KLRC2 LIPK LMNTD1 LRRK2 LUM MBNL1 MGP MGST1 MMP27 MMS22L MYF5 NBPF10 OR8G1 P2RY14 PAWR PCOLCE2 PEX7 PLSCR4 POLR2K PRDM1 PTCHD4 QTMAN RMDN1 RNF146 SEMA3D SERPINA1 SERPINI1 SH3BGRL2 SLC10A4 SLC25A40 SLC2A2 SMIM15 SMPDL3A SNX16 STAM2 STEAP1 TAAR9 TAS2R10 TBC1D32 TBR1 TCF24 TMEM117 TSPAN19 UBE2W UTRN VAPA VCPIP1 ZDHHC17 ZNF568
Column: srep32952-s4.xls-TableS4-Unnamed_11
Caption: Supplementary Table 4

Genes (56): ALX1 APOLD1 ATG5 BET1 CA3 CALB1 CLDN16 CLVS2 CPNE3 CSRP2 DCN ECHDC1 ELOVL4 ERP27 ERVFRD-1 FABP4 FMNL2 GALNT5 GEM GFRAL GJA1 GLIPR1L1 GOLIM4 GPR87 GRM3 H2AC12 H2BC14 H3C2 HACE1 HBS1L HNF4G HS3ST5 KLRC1 LIN7A LIPN LMO3 MMP8 NMD3 OR8D1 PAQR9 PPP1R12A PRR4 PYROXD1 RALYL RIMS2 SEMA3C SLC35D3 SLC4A10 SPAG1 STEAP2 TAAR8 TAGLN3 TNIK ZAR1 ZEB2 ZNF420
Column: srep32952-s4.xls-TableS4-Unnamed_12
Caption: Supplementary Table 4

Genes (39): ACSS3 ARHGDIB CA2 CFAP69 COL1A2 DCSTAMP DDX47 DPP4 ELAPOR2 FABP12 FRK GLIPR1L2 H2AC4 H4C11 HGF HMGCLL1 HSF2 KIAA0408 LIN28B LIPM MAGOHB MMP10 MYB NMBR OR8D2 P2RY1 P2RY13 RAD54B RASSF9 RERGL RNF19A SMIM13 TAAR6 TAS2R13 TMEM207 TMPRSS7 TRDN U2SURP ZFHX4
Column: srep32952-s4.xls-TableS4-Unnamed_13
Caption: Supplementary Table 4

Genes (31): AHI1 BMP5 C3orf52 C6orf58 CACNA2D1 CASD1 DMTF1 DPYS GCG GLIPR1 GTPBP10 H2BC3 H4C12 IL1RAP IMPA1 MMP1 NKAIN2 NT5DC1 NTS OR8B2 P2RY12 PDE6H PEX2 PIK3C2G PPFIA2 PRH2 RAP2B STAMBPL1 STYK1 TAAR5 VTA1
Column: srep32952-s4.xls-TableS4-Unnamed_14
Caption: Supplementary Table 4

Genes (21): ADGRG6 ARHGEF26 CLDN12 COL10A1 COL21A1 FAP GMNC H2AC15 H3C3 KRR1 LRP12 MGAT4C OR8B3 PDE7B PKIA PLCZ1 RERG RNF217 SGCE TAS2R14 THEMIS
Column: srep32952-s4.xls-TableS4-Unnamed_15
Caption: Supplementary Table 4

Genes (17): CAPZA3 CDK14 H1-2 H2BC15 HIVEP2 IFIH1 IL7 OR8B4 OSTN PEG10 PHLDA1 PTPRK PTPRO TAAR2 TAS2R50 TPD52L1 TSPYL4
Column: srep32952-s4.xls-TableS4-Unnamed_16
Caption: Supplementary Table 4

Genes (13): AIG1 DSE GCA H2AC16 HDDC2 HFE LAMA2 OR8B8 PLEKHA5 PPP1R9A TAAR1 TAS2R20 UTS2B
Column: srep32952-s4.xls-TableS4-Unnamed_17
Caption: Supplementary Table 4

Genes (10): ADAT2 ARHGAP18 CCDC50 H1-5 H4C3 KCNH7 PON1 TAS2R19 TSPYL1 VNN1
Column: srep32952-s4.xls-TableS4-Unnamed_18
Caption: Supplementary Table 4

Genes (9): CALHM6 FIGN H1-6 H3C11 PEX3 PON2 PYDC2 TAS2R31 TMEM244
Column: srep32952-s4.xls-TableS4-Unnamed_19
Caption: Supplementary Table 4

Genes (8): ASB4 FGF12 GRB14 H4C13 L3MBTL3 TAS2R46 TRAPPC3L VNN2
Column: srep32952-s4.xls-TableS4-Unnamed_20
Caption: Supplementary Table 4

Genes (7): CALHM5 H2AC6 H3C12 SLC18B1 SLC38A11 TAS2R43 TMEM200A
Column: srep32952-s4.xls-TableS4-Unnamed_21
Caption: Supplementary Table 4

Genes (7): CALHM4 EPB41L2 H1-4 H2AC17 RPS12 SCN3A TAS2R30
Column: srep32952-s4.xls-TableS4-Unnamed_22
Caption: Supplementary Table 4

Genes (6): AKAP7 H2BC17 H2BC5 RWDD1 SCN2A TAS2R42
Column: srep32952-s4.xls-TableS4-Unnamed_23
Caption: Supplementary Table 4

Genes (204): ABHD10 ABHD8 ACOX2 ADAMTS6 ADM2 ADRA1B AK5 AKAP12 ALDOC ANGPTL4 ANK2 ANK3 ANPEP AQP4 ARHGEF3 ARL4C ASPH ATP9A AURKB BBS9 BCL3 BEX1 BMP2 BRSK2 CAB39L CAPRIN2 CCDC85B CCND2 CDKN2B CEND1 CHGB CLSTN3 COL9A3 CPE CRYZ CTNNA2 CYP27B1 DCBLD2 DKK1 DLGAP5 DNMBP DOCK4 DUSP6 DYNC1I1 E2F8 EGFL7 EHBP1L1 EIF4B ELK3 EMP1 EMP3 EN2 ENG ESRRG ETFB ETV1 ETV2 ETV4 ETV5 FADS2 FAR2 FBXO4 FKBP1B FSD1 FUT8 FZD3 G0S2 GABRA3 GALNT6 GATA6 GFPT2 GLDC GLRX GNE GNG11 GPM6A GPR3 GPR37 GPR4 GULP1 HBEGF HEY1 HIC1 HS3ST3A1 HTR7 IFI44 IFIT1 IFITM1 IL13RA2 INPP4B IRF9 ISG20 ITGA2 ITPKA JAK3 KCNJ8 KCNK3 KIF5A KIF5C KREMEN2 LAMC3 LAT2 LGALS3BP LIF LIN7B LMO3 LPXN LRCH1 LRP8 LTBP3 LY96 MAP3K6 MAP7 MEF2C MMP1 MMP11 MMP17 MMP9 MPI MTAP MVP NAV3 NDN NES NKX2-5 NOL4 NRN1 OGDHL OSGIN1 PDE2A PDK4 PDLIM2 PITPNC1 PLA2G4C PLAU PLAUR PLCB1 PLIN3 PLLP PLPP2 PLSCR4 PNMA2 PPP1R15A PRKG2 PROCR PRRX1 PSCA QPRT RAPGEF4 RASIP1 REEP2 RGS17 RIDA RNLS RRAGD RTN1 SAMD14 SATB1 SELENOP SEMA3B SERPINB1 SERPINE1 SERPINI1 SFRP1 SLC4A7 SLC6A15 SLCO4A1 SMARCD3 SNAP25 SNAP91 SOBP SORL1 SOX9 SPAG4 SPP1 SPRY2 SRPX STC1 STEAP1 STK4 STN1 STX1A STX4 SYNE3 SYT1 SYT5 TGM2 THSD4 TM4SF1 TMEM156 TMEM158 TNFAIP3 TPK1 TRAF1 TRIM36 TRIM46 TSPAN1 TUBB4A UBE2W VEGFC WNT16 XK ZEB1 ZMYND8
Column: srep32952-s3.xls-signatures_Garcia_et_al-RAS_signature
Caption: Supplementary Table 3

Genes (126): ABCC2 ACP7 ADAMTSL1 ADRA1B ADTRP AFDN AHNAK2 AMIGO2 ANLN ANPEP ANTXR2 ASPH AXL BDNF BIN1 BLID BNC2 CD44 CDCA4 CDCP1 CDKN2B CHMP6 COPB2 COXFA4L3 CSF3 CYP27C1 CYTH4 DCBLD2 DIPK2B DLK1 DLX1 DLX2 DPYD DUSP5 ELF4 EVC FAHD2A FBXL14 FEZ2 FEZF2 FGF5 FMNL1 FOSL2 FOXD1 FOXG1 FSCN1 FZD2 GPC6 GPR39 GPRC5A GREM1 HACL1 HIPK3 HMGA2 HNRNPA3 HOXB2 HOXC9 HS3ST3A1 HSD3B7 IFNE IGF2BP1 IGF2BP3 IRF2BP2 KCNMA1 KIF18A KIF21A KLF14 KRT80 LHX1 LIF LIN28B LTBP2 MACROH2A1 MARCHF4 MME MTAP NEDD4 NT5E NTSR1 OCIAD2 PDHX PHLDA1 PKP3 PLAC8 PLAUR PLEKHG4 POU2F2 PPL PRR11 PSMB7 RGS20 RNF187 RPL22L1 SATB2 SEMA3C SEMA7A SGCE SHH SLC35F2 SMG9 SMURF2 SNX7 SOX9 SPP2 SPRY2 ST8SIA5 STEAP1 STEAP3 STX1A STXBP5 SUPT3H TANK TFAP2A TMEM45B TPCN2 TRIM43 TSC22D1 UQCC1 WWC1 XRCC1 ZFHX4 ZFYVE28 ZIC2 ZNF184 ZNF217 ZNF281
Column: srep32952-s3.xls-signatures_Garcia_et_al-Cancer-acquired_SE
Caption: Supplementary Table 3

Genes (429): ABHD2 ABTB1 ACP2 ACTB ACTG1 ACTN1 ACTN4 ADAMTS4 ADM ADPRHL1 ADSS1 AHDC1 AKAP13 ALDH4A1 AMOTL2 AMT ANKRD12 ANKRD13D ANKRD23 ANP32A ANXA11 AP2M1 ARAP1 ARF6 ARHGAP10 ARHGAP23 ARHGEF12 ARHGEF17 ARHGEF2 ARID1A ARL4D ARL6IP5 ASAP2 ASB2 ATG16L2 ATN1 ATP1B1 ATP2A2 ATP2B4 AZIN1 B3GNT8 B4GALT1 BAG3 BAZ2A BBC3 BCAR1 BCL2L1 BCL6 BCL6B BCL7C BHLHE41 BLOC1S1 BSCL2 BSG BTG1 CALM1 CALR CAPN10 CAV1 CAVIN1 CCNL1 CD180 CD59 CD93 CDC42EP2 CDC42EP3 CDC42EP4 CDH16 CEBPD CENPB CFLAR CHCHD10 CHD2 CHST3 CIRBP CLIC4 CNBP CORO1C CPEB2 CREB3L4 CRIP2 CSKMT CSNK1D CSRNP1 CTDSP1 CTDSP2 CTNNBIP1 CTNND1 CTSB CYB5R3 CYGB CYSTM1 DAG1 DALRD3 DBP DDIT4 DGKD DGLUCY DKK3 DLL4 DNAJB5 DOT1L DST DUSP1 DUSP6 ECE1 ECI2 EDC4 EEF1G EGLN1 EHBP1L1 EHD1 EIF4G1 ELK3 ELL ESYT1 ESYT2 ETS1 FADS3 FAT1 FBXO31 FBXW5 FGFR1 FHL3 FKBP5 FLNC FLT3LG FOS FOSL2 FOXK1 FTH1 FTL GADD45B GAMT GATD3 GBA2 GBE1 GJC1 GLRX GNG7 GPAA1 GRK5 HDAC5 HDAC7 HDGF HEG1 HES4 HIC1 HIF1A HIGD2A HIPK2 HIPK3 HIVEP2 HOOK2 HRCT1 HS1BP3 IBTK ID3 IFFO1 IFITM3 IFRD2 IL11RA ILK IPO9 IRF1 IRF2 IRF2BP2 IRF2BPL IRS1 ITGB4 ITGB5 ITPRIP JUN KAT8 KCTD10 KDM6B KIFC3 KLF16 KLF2 KLF3 KLF6 KLF7 KMT2E LAMA5 LARP1 LASP1 LATS2 LDHA LGALS3 LPP LRIG1 LSM14B LSM4 LYL1 LYRM1 LZTS2 MAD2L1BP MAFF MAFK MAGI1 MAP2K7 MAP7D1 MAPK11 MBNL1 MBNL2 MCL1 MED15 MEF2D MEIS2 METTL9 MGAT1 MGAT5 MICAL2 MIDEAS MKNK2 MLLT11 MNT MRPL33 MRPS23 MSN MT1E MTCL2 MXRA7 MYL12B MYL9 MYO1C MYO9B NAA20 NANOS3 NAV2 NCEH1 NCOR2 NDST1 NES NFE2L2 NFIA NFIB NFKBIA NFYC NINJ2 NMRAL1 NMUR1 NOL3 NOTCH2 NPIPB11 NTMT1 NUDT4 NXT1 OGDH OPA3 PCBP1 PCID2 PDGFB PDP1 PFDN1 PFKM PGPEP1L PHC2 PHLDB2 PIGT PIGV PIK3C2B PKD1 PLB1 PLCB3 PLCD3 PLEKHF1 PLP2 PNKD PNKP POFUT2 POLR3GL PPFIBP1 PPP1CA PPP1CB PPP1R15A PPP1R35 PPP1R3E PPP1R9B PPP2CA PPP4C PRKACA PRKAR1A PRRC2B PSME2 PTMA PTPA QKI RACK1 RAF1 RAI1 RALGDS RAPGEF1 RAPGEF3 RASIP1 RASSF4 RBFOX2 RBMS1 RECQL4 RGS3 RHEB RHOC RHOF RHOT2 RIN2 RIPOR1 RNF181 RNF40 RPL10 RPL27A RPL29 RPL35 RPL3L RREB1 RUBCN S100A14 SCARF1 SCHIP1 SDC4 SEC14L1 SEMA4B SERINC4 SGMS1 SH2B3 SH2D3C SIPA1 SKIDA1 SLC27A1 SLC29A1 SLC2A1 SLC2A4 SLC34A3 SLC35G6 SLC39A13 SLC50A1 SLC8A1 SMAD7 SMDT1 SOCS3 SOX15 SOX18 SPAG7 SPARC SPATA24 SPATA32 SPC24 SPEG SPEN SPTBN5 SSH1 ST6GALNAC6 STARD13 STK24 STK39 STMN3 STN1 STOML2 SYNM TACC2 TBCC TECR TEF TGFBR2 TGM2 THRAP3 TIMM22 TM7SF2 TMEM107 TMEM208 TMEM250 TNIP1 TNRC18 TNS2 TOB1 TPGS1 TPM1 TRAF3IP2 TRAM2 TRIB1 TRIM8 TRIOBP TRMT61A TSHZ1 TSPAN1 TTC7A TUBB6 TUBG2 TXN2 UBC UBE2D3 UBE2M UBTF UCKL1 UGP2 USP19 USP7 UST VCL VDAC1 VDAC2 VGLL4 VPS37B WBP1 WBP2 WDR1 WDR74 WDR81 WNK1 WNT7B YWHAE YWHAG ZBED5 ZBTB47 ZBTB7A ZBTB7B ZC3H4 ZEB2 ZFP36L2 ZMIZ1 ZMYND8 ZNF205 ZNF219 ZNF33B ZNF436 ZNF48 ZNF672 ZNF764 ZNF778 ZNF865
Column: srep32952-s3.xls-signatures_Garcia_et_al-Shared_SE
Caption: Supplementary Table 3

Genes (607): AADAC AADACL2 ABCB1 ABCB4 ABCD2 ABRA ACOT12 ACSS3 ACVR2A ADAMTS19 ADAT2 ADGB ADGRG6 ADGRL2 ADGRL4 ADTRP AHI1 AIG1 AK9 AKAP7 AKAP9 ALDH8A1 ALX1 ANK2 ANK3 AP1AR ARB2A ARFGEF3 ARG1 ARHGAP15 ARHGAP18 ARHGAP24 ARHGDIB ARHGEF26 ARL14 ARL5A ARMC2 ARSJ ART4 ASB4 ASCC3 ASXL3 ATG10 ATP2B1 ATP6V0D2 B3GALNT1 BACH2 BANK1 BCAT1 BCKDHB BCLAF1 BET1 BMP5 BMPR1B BTBD9 C6orf58 CA1 CA13 CA2 CA3 CACNA2D1 CACNB4 CALB1 CALCR CALHM4 CALHM5 CALHM6 CAMK2D CAMKMT CAPS2 CARMIL1 CASD1 CAVIN2 CCDC50 CCDC59 CCN2 CCN6 CCNL1 CD36 CDC50A CDK1 CDK14 CDKAL1 CENPW CEP112 CEP128 CEP290 CEP57L1 CEP85L CETN3 CFAP69 CHMP4C CHSY3 CITED2 CLDN1 CLDN12 CLDN16 CLRN1 CLVS2 CNTN1 COL10A1 COL19A1 COL1A2 COL21A1 COL28A1 COL3A1 COL5A2 COX6C COX7A2 COX7C CPNE3 CRISPLD1 CROT CSRNP3 CTAGE9 CTHRC1 CXXC4 DBF4 DCAF13 DCN DCSTAMP DECR1 DGLUCY DIPK2A DMTF1 DNAH5 DOP1A DPP4 DPYD DPYS DSE DUSP6 E2F5 E2F7 EBAG9 ECHDC1 EDIL3 EDN1 EFNA5 EIF5A2 ELAPOR2 ELOVL4 EML5 ENPP1 ENPP3 EPB41L2 EPHA7 EPM2A EPYC ERBB4 ERP27 ETFRF1 ETNK1 EXOC6B EYA4 FABP12 FABP4 FABP5 FABP7 FABP9 FAM174A FAM184A FAM241A FAM3C FANCL FAP FBXL4 FBXO30 FBXO43 FER FGF12 FHL5 FIG4 FIGN FMNL2 FNDC3B FOXP2 FRK FTMT FUT9 FYN FZD6 GALNT13 GALNT3 GALNT5 GCA GCG GDAP1 GFRAL GJA1 GK2 GLCCI1 GLIPR1 GLIPR1L1 GLIPR1L2 GMDS GMNC GMPS GNAI1 GNAT3 GNG11 GNGT1 GOLIM4 GPD2 GPHN GPR171 GPR63 GPR87 GRB14 GRIA4 GRIK2 GRM3 GSDMC GTPBP10 HACE1 HBS1L HCRTR2 HDAC2 HDDC2 HEBP2 HECA HEY2 HGF HIVEP1 HIVEP2 HMGCLL1 HMGN3 HNF4G HNMT HPGDS HS3ST5 HSF2 HTR1B IAPP IFIH1 IKZF2 IL1RAP IL7 IMPA1 IRAG2 IRAK4 ITGA4 JPH1 KCNC2 KCND2 KCNH7 KCNJ3 KCNV1 KERA KIAA0408 KIF21A KITLG KLRC1 KLRC2 KLRC4 KLRD1 KLRK1 KPNA4 KRAS KRR1 KYNU L3MBTL3 LAMA2 LAMA4 LCA5 LGR5 LIN28B LIN7A LIPF LIPJ LIPK LIPM LIPN LMBRD1 LMNTD1 LRP12 LRP1B LRRC1 LRRCC1 LRRK2 LUM LY75-CD302 MAGI2 MAGOHB MAN1A1 MANEA MAP3K5 MAP7 MAPK10 MARCKS MBD5 MBNL1 MCHR2 MCM9 MED12L MED23 MED30 MEF2C MGAT4C MGP MISO1 MLF1 MLIP MME MMP1 MMP10 MMP16 MMP20 MMP27 MMP7 MMP8 MMS22L MOXD1 MTCL3 MTERF1 MTRF1L MYB MYCT1 MYF5 MYF6 NAALADL2 NAV3 NBN NCOA1 NCOA7 NDST3 NDST4 NDUFAF4 NEB NECAB1 NKAIN2 NLGN1 NMBR NMD3 NOL4 NR4A2 NT5DC1 NTS NXPH2 OGFRL1 OPRM1 OR10D3 OR2A4 OR8B2 OR8B3 OR8B4 OR8B8 OR8D1 OR8D2 OR8G1 ORC4 OSGIN2 OSTN OTOGL OXR1 P2RY1 P2RY12 P2RY13 P2RY14 P3H2 PAG1 PALS1 PARP8 PAWR PBOV1 PCLO PDCD10 PDE1A PDE3A PDE6H PDE7B PDLIM5 PDSS2 PEG10 PERP PEX2 PEX3 PEX7 PHIP PHLDA1 PI15 PIP4P2 PKIA PKIB PLCH1 PLD1 PLN PLOD2 PLSCR1 PLSCR2 PLSCR4 PMFBP1 PMP2 POLR2K PON1 PON2 PPFIA2 PPM1E PPM1L PPP1R1C PPP1R9A PPP3CA PRELID2 PREPL PRH2 PRKACB PRR4 PSMD14 PTPRK PTPRO PTPRQ PTPRZ1 PTX3 PUS7L PYDC2 PYROXD1 QTMAN RAB32 RALYL RANBP17 RAP2B RASSF9 RBMS1 RBMS3 REPS1 RERG RFPL4B RGMB RGS17 RGS22 RIMS2 RIPK2 RMDN1 RND3 RNF146 RNF19A RNF217 RNLS RP1 RPA3 RPL22L1 RPS12 RPS6KA5 RSPH4A RSPO3 RSRC1 RUNX2 RWDD1 SCN1A SCN2A SCN3A SCN7A SCN9A SEMA3A SEMA3C SEMA3D SEMA3E SENP6 SERINC1 SERPINI1 SERPINI2 SESN1 SGCE SGK1 SH3BGRL2 SH3RF2 SHOX2 SIM1 SLC10A5 SLC18B1 SLC25A32 SLC25A40 SLC26A7 SLC2A12 SLC2A13 SLC2A2 SLC33A1 SLC35B3 SLC35D3 SLC38A11 SLC4A10 SLC6A15 SLC7A13 SLC7A14 SLC8A1 SLC9A9 SLCO1A2 SLCO1B1 SLCO1B3 SLCO1C1 SMCO3 SMPDL3A SNX16 SOBP SOX5 SPAG1 SPAG16 SPATA16 SPOPL SRFBP1 SRI SSBP2 ST8SIA1 ST8SIA4 STAM2 STAMBPL1 STEAP1 STEAP2 STEAP4 STX7 STXBP5 STYK1 SUCNR1 SUPT3H SYBU SYNE1 SYT1 TAAR1 TAAR2 TAAR5 TAAR6 TAAR8 TAAR9 TAB2 TANK TAS2R10 TAS2R13 TAS2R14 TAS2R19 TAS2R20 TAS2R30 TAS2R31 TAS2R42 TAS2R43 TAS2R46 TAS2R50 TAS2R7 TAS2R8 TAS2R9 TBC1D32 TBPL1 TBR1 TCF12 TET2 TFEC TFPI2 THEMIS THSD7A TINAG TMEFF2 TMEM117 TMEM123 TMEM167A TMEM170B TMEM200A TMEM207 TMEM212 TMEM244 TMEM64 TMTC2 TMTC3 TNIK TP63 TPD52L1 TPH2 TPRG1 TRAM1L1 TRAPPC3L TRDN TRHDE TSPAN19 TSPYL1 TSPYL4 TTC21B TTC8 TTK TTLL7 TUBE1 TWF1 TXLNB UBE3D UFL1 UGT8 UNC5C UST UTS2B VEPH1 VIP VNN1 VNN2 VRK2 VTA1 WBP11 WDR49 WWP1 XRCC4 ZBTB10 ZBTB20 ZBTB24 ZCCHC9 ZEB2 ZFAND1 ZFHX4 ZFPM2 ZNF280D ZNF804B ZNHIT6
Column: srep32952-s3.xls-signatures_Garcia_et_al-K36me2_signature
Caption: Supplementary Table 3

Paper: PMC5015087
